Paper: PMC7933177
Source: Rummagene, which extracts columns of genes from supplementary tables. Genes are given as human symbols even where the study used another organism, and not in the table's order.

Column: 41419_2021_3531_MOESM6_ESM.docx-0-Unnamed_3
Caption: TNBC showed enrichment of 145 of these 274 proteins (Fig. 2E and Supplementary Table **I**)  Table 1
Genes (145): PSMC5, KIF5B, RUVBL2, MAX, DKC1, JUN, NOC4L, RPL29, BYSL, RPL14, TOE1, MYL6, HNRNPR, METAP1, NOP2, DDX47, MAFF, EBNA1BP2, CCNB1, PRPF38A, UTP14A, HMGA1, PNN, ANXA1, VIM, EPHA2, TPX2, TGFBI, HTRA1, MYBBP1A, GNL3, GHITM, RRP15, ABCE1, WDR18, FLNC, S100A4, SNRPE, SPCS2, MKI67, API5, CAVIN1, EMC8, NOC2L, SNRNP40, NAT10, QKI, TAGLN2, PTBP3, NGDN, MAP4, PSMA5, GATAD2A, CCT8, RPS8, POLR2E, DCAF13, WDR74, RPS20, MDN1, AHNAK2, RPS11, HMGN4, LSM6, RPS25, MGA, MPRIP, RPS19BP1, RPS5, VAT1, DDX50, THOC6, GTPBP4, RPL36, RPL4, RPL23, DNTTIP2, SEC61B, DDX39A, PRDX2, FLOT2, RRP1, DEK, CORO1C, CCAR2, NCBP1, RUVBL1, SAP30BP, PSIP1, ARID1B, SNRNP70, SRFBP1, RPL3, CEBPZ, RRP9, PPIH, RPL6, RRP1B, URB2, TBL3, NOL11, U2SURP, KIF2C, RPL31, FBL, SF3B6, REXO4, LAS1L, NSD2, WDR5, RPSA, DDX49, CCT7, SNRPD2, TRA2A, CAVIN3, PRMT1, CAV1, EHD2, DYNC1H1, ACTN1, PRDX1, KIF20A, PHF3, DHX33, EMG1, NIFK, DDX56, MYL12A, ABT1, TMEM43, DMAP1, AATF, PRPF4, RBMXL1, DNAJC10, RPL13A, CCT5, POLR1F, SYNCRIP, WDR36, SNU13, GNAI3, NOP16, NUP160

Column: 41419_2021_3531_MOESM7_ESM.docx-0-Unnamed_2
Caption: out of these 145 proteins could be potential targets of TCF/LEF signaling (Supplementary Table **II**)  Table 2
Genes (108): RPS25, HMGA1, TPX2, PSMA5, TMEM43, SEC61B, CCT5, RUVBL1, MAX, VAT1, ABCE1, HMGN4, FBL, MDN1, DDX49, PSIP1, RPL13A, DDX39A, RPL4, SNRPE, SPCS2, ABT1, TBL3, THOC6, GATAD2A, KIF2C, RPL31, JUN, MKI67, TAGLN2, AATF, PRMT1, NAT10, WDR18, ACTN1, MPRIP, PPIH, TRA2A, DNTTIP2, FLOT2, RRP1, DNAJC10, RRP1B, VIM, RPL29, GNAI3, ARID1B, GTPBP4, NOP2, DMAP1, DDX50, EHD2, DCAF13, PRPF38A, SAP30BP, RPL23, MYBBP1A, API5, RPS20, NCBP1, QKI, NOC4L, PSMC5, RBMXL1, CCT7, PRDX2, PTBP3, DYNC1H1, S100A4, RPSA, SNRNP70, RPL36, MYL12A, RRP15, GNL3, RPS11, REXO4, U2SURP, PHF3, LAS1L, RPL14, WDR5, NOC2L, METAP1, SNRPD2, KIF20A, NUP160, CORO1C, DDX56, PRDX1, SYNCRIP, DDX47, MAP4, DKC1, GHITM, UTP14A, KIF5B, CAV1, RPS5, TGFBI, NOL11, EMC8, PRPF4, RUVBL2, NOP16, EBNA1BP2, HNRNPR, CCNB1
